Paper: PMC10134276
Gene lists read by software from the paper's tables and supplementary files (Rummagene). Names were converted to human gene symbols, whatever the organism studied; row order is not kept.

Column: CAM4-12-9041-s001.xlsx-QCI_-_UrC_-_Targeted-Unnamed_1
Caption: sensitive (recommended) mutation‐drug combinations, while resistant and not recommended combinations are given in Table **S2**  Table S2  Click here for additional data file
Genes (21): BRAF BRCA2 CCND1 CDK12 CDK4 EGFR ERBB2 FGFR2 FGFR3 FLT3 IDH1 KRAS MET MSH2 MYC NF1 NRAS PALB2 PIK3CA PIK3R1 TP53

Column: CAM4-12-9041-s001.xlsx-QCI_-_UrC_-_Chemo-Unnamed_1
Caption: sensitive (recommended) mutation‐drug combinations, while resistant and not recommended combinations are given in Table **S2**  Table S2  Click here for additional data file
Genes (12): BRCA2 CCND1 EGFR ERBB2 FGFR2 IDH1 KRAS MYC NRAS PALB2 PIK3CA TP53

Column: CAM4-12-9041-s001.xlsx-QCI_-_PBAC_-_Targeted-Unnamed_1
Caption: sensitive (recommended) mutation‐drug combinations, while resistant and not recommended combinations are given in Table **S2**  Table S2  Click here for additional data file
Genes (7): CDK4 EGFR ERBB2 FLT3 KRAS MYC TP53

Column: CAM4-12-9041-s001.xlsx-QCI_-_PBAC_-_Chemo-Unnamed_1
Caption: sensitive (recommended) mutation‐drug combinations, while resistant and not recommended combinations are given in Table **S2**  Table S2  Click here for additional data file
Genes (5): EGFR ERBB2 KRAS MYC TP53
